Paper: PMC8671938
Source: Rummagene, which extracts columns of genes from supplementary tables. Genes are given as human symbols even where the study used another organism, and not in the table's order.

Column: main.nxml--No
Caption: inflammation played a crucial role in the complex pathogenesis of DCM (Bulani and Sharma, **2**)  Data of subjects in the control groupC1C2C3C4C5C6C7C8C9C10C11C12
Genes (8): C12orf57 C2 C3 C4A C5 C6 C7 C9
